Paper: PMC9035598
Source: Rummagene, which extracts columns of genes from supplementary tables. Genes are given as human symbols even where the study used another organism, and not in the table's order.

Column: Table_2.xlsx-suppmentary_table_2-node1
Caption: Click here for additional data file
Genes (209): FCGRT DVL1 HMGA2 BTG2 CCDC8 CASKIN1 SLC12A5 ATF3 RAC3 VHL TACC2 CTDP1 TBCD NIBAN2 FKBP10 PACS2 MN1 GAK FGFR4 ARHGAP23 CDK18 NLGN2 FLYWCH1 LAMB2 MDFI HOMER2 NFIX ABTB2 IDUA SLC35F2 IGFBP1 KIFC2 FOXK1 SIN3B IRF2BP1 USP2 SETD1A LTBP2 DMPK FBLIM1 EPS8L2 HOMER3 IL1RN SLC26A1 BHMT2 SACK1H CDH2 PIAS4 AGRN FBXL19 TCF3 ANKH DSG2 HSPG2 INTS1 LRFN4 COL7A1 DUSP7 LENG8 RARA DLG5 ACAP3 NCOR2 SLC39A13 FAM50B GRAMD1A KLC2 ACTA1 PLXNA1 MAPK12 COL27A1 CELSR2 SOX12 GRN APBA1 HAL GDF15 EPB41 COL18A1 CNIH2 CSNK1G2 TINAGL1 GOLGA3 IRF4 CLIP2 FTCD MLXIP RXRA BBC3 HMG20B JDP2 QSOX1 RUSC1 CHST12 PCOLCE PCGF2 MYO18A SOX13 PGF PPM1F CDC25C HOOK2 ALDH4A1 PER3 PIP5K1C DYRK1B CLCN7 SLC66A2 CEP72 PTPN23 IL2RB IGF2BP3 CRMP1 MYH11 NES PAK4 NUP210 EHD2 SLC75A1 GRAMD4 RHOBTB2 HIC1 ZFP41 GPSM1 MNT PLXND1 SYDE1 CYP26B1 CHD3 IGFBP3 LIMK1 DPF1 MIER2 KIF3C CTF1 CFD FGFRL1 SLC4A2 PTPRS SHANK2 CBX6 MAP3K10 IGFBP4 FHOD3 PML SESN2 GPR153 ARHGEF17 MYL9 PTDSS2 QPRT SLC38A1 ALPK3 BAIAP2 METRN COL6A1 ITGA2 PIK3R2 SETD1B MAP3K11 KDM4B MLLT1 SGSM2 ARFGAP1 MVD DAB2IP NFIL3 ID3 CTBP1 SCNN1D FKRP ARID3A SH3TC1 PDLIM7 PHLPP1 RAB11FIP3 ARHGEF1 EHD1 SLC26A11 HSPB6 SORBS3 POLR2E CENPA FSCN1 RAB40C SLC25A10 SMARCA4 PWWP2B ZNF512B GFI1 ARHGEF16 DLGAP4 FAM20C HS3ST3B1 MAD1L1 TCF7L1 MAPK8IP2 TEAD3 SLC19A1 CHERP CDCA7 INF2 DBN1 BRF1 KIFC3 EEIG1 GPC1 MAFG FBRS

Column: Table_2.xlsx-suppmentary_table_2-node2
Caption: Click here for additional data file
Genes (228): FOXK1 ZNF219 FSCN1 TNRC18 PKMYT1 TTYH3 SESN2 PCGF2 PCOLCE PCSK6 NINL DLGAP4 RHPN1 COL7A1 NEDD9 MYL9 POLR2E SLC35F2 MMP15 RUSC1 ZBTB46 TOLLIP HSPG2 PAK4 SKI SETD1B RHOBTB2 MAFK SLC26A1 COL27A1 ZFPM1 TBKBP1 TSPAN9 USP2 IGFBP1 SLC25A37 TPM2 PWWP2B WNK2 LAMB2 MXD4 TOX3 FTCD HOOK2 SGSM2 PER3 SLC26A11 PLXNA1 UNKL IGFBP4 CDK18 SLC29A4 JDP2 CHD3 DLG5 SMARCA4 TCF3 GPR153 AGRN MAFG ZNF768 STMN3 RNH1 RASL10B EVC HMGA2 GPC1 EHD2 FOXP4 MRC2 TNK2 FCGRT NES SUSD2 PIAS4 SYNPO PIK3R2 OLFM2 MXRA8 TEAD3 RABEP2 PLSCR3 HSD11B2 RAB11FIP3 MAPK8IP2 FGFR4 PPM1F TEF COL18A1 KLC2 IRF4 TMEM201 HAL MYO18A SLC27A1 MYH11 TMEM184A TRIOBP INF2 FBXL19 MEX3D SEZ6L2 HSPB6 DUSP7 MAPK12 SLC66A2 INTS1 RHOT2 SERPINH1 GRN PDE4A IL2RB ZMIZ1 SDF4 RAB11FIP4 PACS2 GDF15 TPD52 SBNO2 BTG2 SLC12A5 OAS2 SOX12 ULK1 SOX13 TGFB1 TMEM129 HIC1 ARHGEF17 PML WTIP TBCD ARHGEF1 SORBS3 CDC42EP1 XRCC3 OBSL1 RAC3 MNT NHSL3 RXRA TACC2 GPSM1 RAB40C NEFH KIFC2 RBPMS2 CENPA KIFC3 MLLT1 ZNF428 GAK SIRT6 RARA NFIL3 SHANK2 SPON2 ITGA2 LRFN4 WIZ PACSIN3 SLC25A10 IER2 VHL ZBTB4 SIX5 MAPK8IP3 GSG1L HMG20B CTBP1 HOMER2 IDUA LTBP2 VWA1 ROR2 DSP GLI4 EPB41 SLC7A11 FKRP PTPRS PDLIM7 RAI1 SLC19A1 TP53INP2 DYRK1B CASKIN1 SETD1A SSBP4 PHLPP1 PIP5K1C FKBP10 REPIN1 SLC9A5 MAD1L1 HS3ST3B1 TINAGL1 PGF SLC4A2 NLGN2 HOMER3 PYCR1 IGFBP3 DBN1 SACK1H SLC75A1 TBC1D9B GRAMD4 COL6A1 IGF2BP3 PTK7 TELO2 GLIS2 LIMK1 HPN SCNN1D PTPN23 PLEKHG5 NCOR2 ZNF512B DVL1 PLXND1 SIN3B TCF7L1 CDH2 RELN CHST12 MAP3K10

Column: Table_1.xlsx-suppmentary_table_1-gene
Caption: and 374 highly-expressed genes were regulated by low-expressed miRNAs (LM-HGs) ( Figure 2B and **Supplementary Table 1**)  Click here for additional data file
Genes (1274): MDGA1 DDRGK1 PCDHA3 KCNH8 KRT10 SBK1 MSI1 MAFK EPSTI1 GLYCTK DKK1 KCNN3 ZNF784 BAX CD6 SLC9A5 PLEKHG2 SH3GL1 FGFR4 PCBP4 EXPH5 BOK SYDE1 LRP1 PCDHA11 VAMP2 HDAC10 LY75-CD302 TCF7L1 SIPA1L3 KLK2 ARHGEF40 NUTM2D PNPLA7 ADCK5 NELFB PHLPP1 LAMC3 CYP26B1 VPS51 STK17B SLC29A4 TESC RNPEPL1 PDX1 ISLR PITX1 MEGF10 TAP1 HOXD13 LRFN4 HOXC5 FAM174C CYB5R3 KRT80 FKBP8 C9orf152 DTX2 PRX THRA SH3BP5L SHANK2 SYT7 ABTB1 SHISA6 WDR81 GAS2L1 IRF1 SLC26A11 KCTD13 PDE4A AMOT TBC1D13 AJUBA MT1G ZNF707 HAPLN1 GFI1 RPUSD1 LAD1 CLDN2 HECW1 PRRC2A ADRA1D SEMA3A KIFC3 COL5A1 LAMP3 EMC10 FAM50B INS-IGF2 SOX18 PCDHGA7 FAM169A NECAB1 DUSP5 NRG4 TPM2 EEIG1 PLSCR3 ADRA2B FBXL19 CTIF DNER GBP5 ZBED3 AP2A1 VASH1 IKZF3 CEACAM1 PLXNA3 ITPKB CASZ1 BBC3 KLHL29 RTKN2 IL7R DGCR2 NIPAL1 CSF1 LTBP2 ZMIZ2 KLHL30 NELL2 IGFBP1 MNT KIF1C A1BG ZBTB47 FOXF2 LRFN1 HERC6 ENG DPF1 RIMS3 KMT2D ZBTB46 MED15 EHD1 PIEZO1 NRSN2 TELO2 ACTA1 GDPD5 DHX37 EMILIN1 REXO1 ARHGAP23 DBN1 DCC PDGFRB IL2RB RUSC1 CASKIN2 SCARA3 SEZ6L2 CLEC17A PPM1F SPNS1 SH3PXD2A FAM20C IBA57 NSMF RAB3IL1 IFNLR1 MYPN PKMYT1 STAT1 MEGF8 GLI4 FAS RRM2 ATG2A PTPN23 PRRT4 ITGA2 GALNT3 SERPINB2 SYNGR1 RNF187 LTBP3 KIF3C ADCY9 ADAT3 POLR2E SLC9A1 ZNF783 FOXP4 MPV17L CAMTA2 CDK18 CRTC1 KCNC4 FCRLA CTXN1 RBM20 TSPAN13 FOS SIK1 STIL GCH1 RHPN1 RUSF1 WTIP ERRFI1 PRG4 COL3A1 FBRS SERPINB5 SLC35E4 PHYHD1 RFX1 TNFAIP3 KIF5C FHL3 MAP3K11 MFRP METRN ZNF428 SSBP4 DSP SOD2 GDF6 RAC3 RALGPS2 CCL8 MAPK8IP2 BEND4 SLC66A2 CBS PDK1 VWDE GABRG1 PLXNB2 IL1RN TBC1D9B EGFL7 FIGNL2 MLLT1 MMP14 MTSS2 SURF6 KIF14 LOXL1 ZDHHC8 S100P LGALS3BP PGF ROBO4 DMPK IGFBP3 PKHD1L1 GOLGA2 MZB1 PRR12 SRRM3 ANKH NEFH LZTS2 PCGF2 CKAP2L DMWD FA2H SLC2A14 DLG5 NFIX CCN5 TMEM178B ROR2 PCDHA13 FBLIM1 PPP1R18 APC2 SMARCA4 CDK10 TYRP1 HOXB6 TRIP6 GSE1 C19orf25 PKHD1 KIAA0408 ZNRF1 PIP5KL1 ZNF512B CEACAM6 HSD11B2 HOXC4 SCHIP1 UGT2B17 SPEG ARHGEF17 ULK1 NMU GPR153 XYLT2 NINL DLGAP4 SLC37A2 TSPAN9 PPP1R26 MYH9 TRIM29 ADAMTS7 POPDC3 WDR18 CENPB LAMB3 RNF208 SPPL2B CAMK4 RHBDF1 TC2N MAPT HAS1 CIC SYNE3 FOXG1 SEMA6B E2F2 DSCAM CD48 KRT5 ZIC2 MEGF6 TMEM120B SLC39A8 FKBP10 USP6 POU3F3 GALNT13 SLC35F2 SLC38A1 NUCB1 CXCR4 UNC5B PLOD1 ZNF579 NUMA1 HOXC11 BIRC3 IRF2BP1 GPT PCDHA12 EHF CHLSN PHETA1 EVI5L SEMA4G MATCAP1 HR COL19A1 DAZL MAPK11 JPH3 FBXL18 NES MAPRE3 AOAH OBSCN AQP9 PTGS2 CACNB3 ABCD1 KLHL26 CCDC86 TPD52L1 TBC1D10B ARVCF CLCN7 PMVK GFRA1 SPTBN4 DENND2B IER2 SIPA1 ID3 PPP1R9A RGS18 IER5L KIFC2 NFATC4 KNDC1 SIX5 ASPNAT CACFD1 HSPB6 PALD1 MXRA8 SHOX2 CA12 PPP2R2C RPH3AL VWA1 NEIL3 MAP1A PLAC8 PHLDB3 MUC13 RAI1 CITED4 CYFIP2 ALPK3 PPL MMP15 ZC3H4 PML E2F5 MAP3K9 MIER2 QPRT IL1A COL18A1 BCL9L LMNA DOT1L CD276 USP2 MAP7D2 CD2 SFRP2 RASL10B SPON2 SIRT6 SUN2 CCDC8 PTMS CENPA SCRIB LY9 NIBAN2 B3GAT3 CCDC57 DSG2 TNK2 SNCA QSOX1 SBNO2 CARD10 PER3 CAMK2N2 LY75 G6PC1 ZDHHC1 SLC7A11 PLCH1 MCOLN2 DOCK6 CCDC22 VWCE MTCL2 FIZ1 RMDN3 PTPRZ1 TRIM41 PNPLA2 DUSP7 NUGGC MLLT6 SHB FBRSL1 GRIA4 SLC39A13 F2R ZNF574 HSPG2 SERINC2 UNKL PLBD2 KCNIP3 CASKIN1 DDX54 IGF2 NAA60 GBP1 IRF4 SYNGAP1 GATA3 FZD3 MAMSTR INTS1 MYBL1 CD274 RNF44 LENG8 TAGAP DDR1 MROH1 FBXL15 NFIL3 ACAP3 VPS37D LRRC8E PACSIN3 SAMD4B TAB1 ZIC3 PRKCB SLAMF7 MAD1L1 COL7A1 COL2A1 SHC3 FHOD1 CHTF18 TEAD3 TRHDE NPHP4 ARHGEF16 ZNF517 PPP1R16B CACTIN ZNF628 HOOK2 ELOVL7 ADISSP EYA2 PLEKHG5 KDM6B PDGFB IL17RC TMEM129 ASPHD1 PIGQ ADAM11 NOTCH3 CXCL11 KCTD1 RAB39B HIC2 ASIC1 PCSK6 TRIOBP DSG1 PLD3 GCHFR BRCA2 AHDC1 USP35 SORBS3 SCN1B MAPK8IP3 CDCA7 CYP2A6 KLHL25 ATP1B2 CACNA1E NCOR2 TGM2 TENT5C PPP1R9B PCDHGC3 IDUA TMEM52B HOXC10 SLC16A14 PPP1R14C ANKRD11 FTCD RAVER1 SLAIN1 ADCY6 TRIM59 GSG1L TBX1 ZNF205 PLEKHH3 PROM2 PIP5K1B C10orf95 SLC2A3 MPRIP CENPK KLC2 TSKU RELN ACBD4 TNFAIP6 GPSM1 NFIC TRMT61A PRSS16 ENPP5 MAP7D1 PAX7 COL1A1 MASP2 FASN PHLDB1 CTDP1 SOX12 PLXNA1 TGFB1I1 PARD6B KAZALD1 ZFP41 HMG20B TSPAN15 ANKRD13B MAFG EPHA7 RBCK1 SNPH PAK4 ENGASE TKTL1 SIX2 LPIN3 AMIGO3 CMKLR2 PWWP2B WARS1 SNX8 RAB40C BRF1 EHD2 TNFAIP8 SLC35F1 GET4 FREM2 HOXC8 LRP3 PYCR1 SLC4A10 TMEM184A HAL ERBB2 ZNF215 FAM3A RABL6 SLC25A23 TMEM156 NABP1 SP2 CDH2 CERS1 BAHCC1 KBTBD8 PPP1R12C XK INA STRBP CYP4F3 DAGLA GK DAB2IP LRCH4 P2RY10 SPP1 FOXQ1 GLT1D1 PLEKHA6 IGF2BP3 NUP210 RHOBTB2 NOTCH1 IL21R F2RL1 TMEM201 RABAC1 VHL PLEKHN1 DZIP1L STBD1 GPC1 RXFP1 COL4A1 NUBP2 TMEM161A CNTN1 IGFBP4 MXD4 PGAP6 RAB3IP EPB41L1 CPSF1 E2F7 NOVA2 ALX4 FAM193B GRAMD1C CDC42EP1 VIL1 RHOT2 MMP1 COL4A3 MAPK12 RGMA ANK3 ZBTB4 PCDHGB4 CRACD LAX1 GDF15 IL17RE PAGR1 ZNF500 BMPR1B BEST3 ZNF598 PCDH10 SPRYD3 ASPN DYNC2I2 ZIC5 SEL1L3 BEX2 SCAF1 PCOLCE HIC1 RARA SREBF1 RUSC2 LLGL1 SDR42E1 UGT8 POU4F1 HBD ZCCHC24 PKD1 SLAMF6 ZNF469 C1QTNF6 TBX2 RASGRP1 IFIT2 EGLN2 SLC4A2 CERCAM ARFRP1 LZTS3 LPAR3 SCAMP4 FHIP2B BCAR1 CHERP SUSD2 FRMD8 P2RY11 HRAS ERC2 SCNN1D GLDC SGSM2 PLEC SHISA9 NTM STYK1 ZNF362 RTN4RL1 CD226 ZDHHC23 BHMT2 BCORL1 HS3ST3B1 GNA11 SACK1H ELAPOR1 PAX3 PIGY MPZL3 IQSEC2 NCAPG CTF1 HBEGF HAUS5 TNS1 MROH6 ACTC1 FLYWCH1 HOXD10 CEP72 HOPX RBPMS2 POLQ ZNF695 CDH1 GJA3 SLIT3 RFNG GIGYF1 COL5A2 AKAP19 SIN3B ARHGEF1 CACNG8 BAG3 ZNF580 PLCB3 IFIT3 PDCD1LG2 C1QTNF1 SIDT1 TP53INP2 OAS2 STAMBPL1 NBL1 TNRC18 BCL11B TTYH3 TOM1L2 RIMS4 DGCR6 ATF3 CIT BUB1 CAPN5 GPR183 CDC25C ANKRD34B KLHL14 TOLLIP PAX5 PARP10 ALDH3B2 CXCL10 ABTB2 TREX2 TBKBP1 LIMK1 VASN NACC1 UPK3B TINAGL1 CA2 PACS2 NUMBL CHMP6 ELMOD1 DUSP8 SH3TC1 EOMES FAM43A DIRAS1 SLC12A5 CSPG4 TIPE1 SPOCK3 BMAL1 CCNO SLC6A14 MYH10 SRCAP EPS8L2 SHANK3 BSN CBX6 KDM4B HEXIM1 CRISP3 PSAT1 TBCD MAP2K7 CACNB1 KAZN PIK3R2 ALDH3B1 CUEDC1 NYNRIN SLC75A1 DLGAP5 TMEM121 OLFM2 PCDHA2 SPTSSB JDP2 EFNB1 IQCE MFSD12 EPB41 CEP128 ERBB4 MIDN TOX3 PTOV1 SEMA4D RHOH CMPK2 BRD4 UAP1L1 ACBD7 PCNT FAT3 ARHGDIA RAB3B ARFGAP1 CBX7 RBFOX3 SLC2A4RG E2F8 XYLT1 PI15 ARC TRPA1 MYH11 GLIS2 GPR37 KIF26A GAA P2RY2 HTRA1 PPP1R37 CXCL3 IL1B CNIH2 REPIN1 PDLIM7 TP53I11 ESRP2 CRMP1 HELLS WIZ CHPF STMN3 PLLP HSPBP1 MEX3D CDC25A TPD52 ARID3A MRC2 MND1 SETD1A CXXC5 ZFPM1 STAC2 MOXD1 FOXL2 HMGA2 RAC2 SYPL2 TBC1D24 FSCN1 UBTD1 ARHGAP33 NECAB3 DVL1 CD248 CCDC97 GMEB2 CD200 OASL CLGN SLC25A10 MXD1 RABEP2 ITGBL1 DGKQ DEPDC1B COL6A1 FKRP ANKRD1 SKA3 PIM2 SRGN TSHR UBD LCP1 ADCY1 PRSS53 TACC2 FASTK ZNF816-ZNF321P COL27A1 CCNA1 TMPRSS3 HEYL SLC27A2 AKR1B10 NFE2L3 CR2 PTPRS FOXK1 CHCHD6 ZFHX2 OBSL1 MEF2D KMT2B IRF2BPL MGRN1 SH2D2A SF3A2 CD69 LZTS1 CDR2L PALM SLCO5A1 DEPDC1 ZC3H7B SSTR1 FBXO46 COL6A2 NCKAP5L PLCD3 BRAT1 MYB RAB11FIP3 GRHL2 HOGA1 CREB3L1 CLEC2D AP4S1 DERL3 CTBP1 PIGZ SERPINH1 TMEM154 NHERF1 STRADB ZNF213 KCNJ12 SH3PXD2B TIFA UBE2J1 SLCO4C1 CEP170B SLC17A9 XRCC3 PLCXD2 GRAMD1A PGAP3 SCARF1 XBP1 BAIAP2 CCL2 FBXW4 COL1A2 CLIP2 CTSD LMNB1 D2HGDH ZMIZ1 TBL3 HPN IPCEF1 MYT1L TMEM259 FPR2 FGF9 HERPUD1 BGN STC1 OVOL1 PAG1 SKI TCF3 SERPINE2 ZNF497 INF2 SALL1 DOK7 SOX13 TNFSF10 FXYD3 MELK LMF2 TMEM45B TAF1C APBA1 CLNK GOLGA3 BEGAIN FHOD3 NETO2 TP63 C6orf132 SNED1 SPATA2L MNMIP1 HOOK1 CHST12 VAT1 RIPK4 GCNT4 IFITM10 CGREF1 PGPEP1 DBNDD1 SYNPO RHAG HDAC7 GLI2 CELSR2 ARHGAP1 PTPRF AGRN CNTNAP2 SEMA4C PER1 CCDC120 GRAMD4 GRN NCLN ALDH4A1 DBP TIGD5 RPS6KL1 BAD BCL3 PRMT2IP BMP8B CAND2 MAMDC4 HERC5 NISCH ZSWIM4 HAMP ZNF358 SUSD3 CDC42BPG BTG2 CELF4 RASSF5 SLC27A5 PRR22 RAB11FIP4 KCNC1 ZNF787 SH3GLB2 MLXIP PPP1R16A ZNF219 BTBD2 RSAD2 UNC13C MYO18A ADAMTS12 C8orf58 LFNG NCDN MAP3K10 KANK2 IQGAP2 ZNF385A PPAN MBD6 CERS4 HSD3B7 ZNF646 ARHGAP39 ZBTB7A HCFC1 ELN SPATC1L MN1 TGFB1 TLCD3B COL5A3 DAPP1 IL6 COL4A2 PITPNM3 MCAM GABRA4 ARX IKZF1 CTNND2 OSBPL5 TFRC HOXB13 MBD3 ANTKMT HDAC11 CCL4 FADS2 OSBPL7 NOG MDFI C1orf159 WNK2 LRRC45 WNT7B SLC25A22 SYNE2 SLC25A37 RNH1 HOMER3 TEF BIN1 CHST1 FCGRT MED16 TACSTD2 PRDM1 PTK7 MARK4 LIPH MVD PTDSS2 MICALL1 EPN1 ZNF282 MOSPD3 AKR1D1 FGFRL1 PLXND1 NEDD9 HELB TMEM119 SLC9A2 MYL9 LYPD3 EVC ANO8 PRSS22 LDOC1 DYRK1B SNRNP70 PIAS4 EN1 CC2D1A PCDHA1 HELZ2 PRKCSH CLUH ZNF768 POU2AF1 CASP5 KIF5A SDF4 TNFRSF12A SLC26A1 CXCL5 IGFBP5 HAUS7 SLC19A1 ARMC5 CHD3 BCL11A CCDC85B ISOC2 NLGN2 CFD VAX2 ARL10 PCDH15 SYT9 TXNDC5 SELE CHST13 POF1B LAMB2 GCSAM SETD1B NRBP2 MYRF SLC27A1 GAK DLL1 KLF16 DSC3 FOSB C8orf82 CXCL2 LTBP4 SESN2 SLCO1A2 RXRA TAX1BP3 SPHK2 ASPM ELAVL4 TMUB1 EFEMP2 OLR1 DDX60L CSNK1G2 NDOR1 GJC1 KLHL6 FOXP2 GBP4 PIP5K1C NHSL3

Column: fimmu-13-881191.nxml--m6aGene
Caption: expression analysis, which showed that only IGF2BP3 was significantly differentially expressed in RA ( **Table 3**)  Differential analysis of m6a-related proteinsYTHDC1IGF2BP1IGF2BP2IGF2BP3YTHDF1YTHDF3YTHDC2HNRNPA2B1YTHDF2HNRNPCRBMXMETTL3METTL14WTAPRBM15RBM15BFTOZC3H13ALKBH5
Genes (19): HNRNPA2B1 YTHDC1 ALKBH5 METTL14 IGF2BP1 YTHDF3 HNRNPC RBMX IGF2BP2 WTAP YTHDC2 YTHDF2 IGF2BP3 ZC3H13 RBM15B RBM15 METTL3 FTO YTHDF1
